Paper: PMC11966898
Source: Rummagene, which extracts columns of genes from supplementary tables. Genes are given as human symbols even where the study used another organism, and not in the table's order.

Column: 40104_2025_Article_1175.nxml-Table_2-Gene
Genes (15): ABCA1 ACACA ACOX1 CD36 CPT1A FABP3 FABP4 FASN HMGCR NR1H4 PPARA PPARG SCD SCP2 SIRT1

Column: 40104_2025_1175_MOESM1_ESM.xlsx-Table_S11-Unnamed_1
Genes (163): AACS ABCC6 ACBD4 ACSBG2 ACSS3 ADCY6 AK4 AKR1E2 ALDH1A3 ANKRD44 ARFGAP2 ARHGAP45 AWAT1 BCCIP BDH1 BTAF1 C7 CACTIN CADM3 CAPG CAPNS2 CASP8 CAST CAVIN1 CAVIN3 CBR4 CD44 CDH13 CDK19 CDKN2C CEMIP2 CFD CHDH CKM CLPX COCH COLEC11 CRMP1 CWC27 CYP2U1 CYSTM1 DAAM2 DCLK2 DCN DERL2 DIAPH2 DNAJC5 DNMT1 DSG2 DUS2 DUS3L EIF2AK4 ETV6 EXT1 FARS2 FASN FKBP8 FUCA1 GGA1 GGCT GMPPA GPX1 GRB2 GSTCD GTF2E2 HLA-DMA HM13 HMGB2 HNRNPH1 HOMER2 HOOK1 HTT HYI IBA57 IL23R IMP3 INTS5 ISYNA1 ITGA8 ITSN1 KALRN KIFAP3 LCLAT1 LEPR LMBRD2 LMTK2 LONP2 LSM5 LUM MAP1LC3A MED12 MED20 MMP15 MOB3A MTMR8 MYO18B NDUFAF3 NDUFAF4 NDUFAF6 NDUFB1 NDUFB10 NDUFB3 NDUFS4 NELFCD NHERF1 NR3C1 NUP210 OGDHL PAIP1 PBDC1 PGP PHYHD1 PIGK PLIN4 POLG2 POP5 POSTN PPFIA2 PPP1R1A PPP1R3B PRELP PRKACA PRMT3 PSMA1 PTK2 RAB20 RBSN RETREG2 RIOK3 RMDN1 SAFB SCAP SCD SERPIND1 SLC30A7 SMG1 SNAP29 SPOUT1 SPTB STRIP1 TAMM41 TARBP1 TBC1D22A TFCP2 TGM3 THY1 TMBIM6 TMEM123 TNC UBXN7 UCKL1 UGT1A1 URM1 UTP14A UTP3 VCAM1 VIM VPS33A WIZ ZAP70 ZBTB20 ZC3H8 ZER1

Column: 40104_2025_1175_MOESM1_ESM.xlsx-Table_S12-Unnamed_1
Genes (182): A4GALT ABHD4 ACACA ACE ACMSD ADCY6 ADIPOQ AGPAT5 AHCTF1 ALB ALOX5AP ANK1 ANXA5 ARID1A AWAT1 BMP2K BNIP2 BORCS8 BPTF C2orf76 C4A C7 CADM3 CAST CAV1 CAVIN1 CD99 CDC123 CDH13 CDH17 CDKN2C CEBPB CEMIP2 CLDN15 COL12A1 CSTA CTU2 DAP DCLK2 DCN DDX31 DESI1 DIO1 DIP2B DOK2 DOLPP1 DPYS DUS2 DYSF EHD4 EIF2AK4 EMILIN1 ENGASE ENTPD1 EPB41 EPB42 EXD2 EXOC6B EXT1 FAABTP FAAH2 FAH FAM107B FUCA1 GM2A GPAM HAL HBB HMGB2 HOGA1 HPGD HSPA13 HSPA1A HSPE1 IARS1 IGLL1 IKBKG ITCH ITIH2 ITSN1 KANK3 KANK4 KIN KNG1 LAMP1 LDAH LMCD1 LRRFIP2 LSM5 LUM MAK16 MAN1A1 MAP1LC3B MAPT MARK3 ME1 MIGA2 MMP15 MPRIP MRPL17 MTHFS NDUFAF3 NFU1 NIBAN2 OAT OCLN OGN PAIP1 PCM1 PEX14 PFKFB3 PI4K2B PIK3CA PLEKHO2 PLXNA4 PNPLA8 POLDIP3 POSTN PPP1R1A PPP1R3B PRELP PRIM1 PRPF3 PTPN2 PXN RBM25 REN RETREG2 RETSAT RNF214 RPL35 RSF1 RSRC2 SELENOM SEMA4G SERPIND1 SERPINF2 SH3BP2 SHMT1 SIKE1 SLC19A1 SLC25A12 SLC25A51 SLC30A7 SLC4A1 SMARCD1 SMIM14 SMNDC1 SMPD2 SMPDL3B SNX11 SORBS1 SPOUT1 SPTB SPTLC1 SRA1 SRRD TAGLN TAGLN2 TBC1D22A TBC1D7 TBCC THAP12 THEMIS2 TLCD1 TMEM167A TMEM167B TMEM41B TMEM53 TNFSF10 TNXB TOP2A TPRG1L TPRKB TRMT6 TUBB2A USE1 USP40 WASF2 YKT6 ZBTB11 ZCCHC8

Column: 40104_2025_1175_MOESM1_ESM.xlsx-Table_S13-Unnamed_1
Genes (204): A4GALT ABCC6 ACE ACER3 ACOT9 ACSS2 ADIPOQ ALDH1A3 ALDH3B2 ALG11 ALG12 ALOX5AP ANKMY2 ANKRD46 ANKRD49 ARHGDIB ASAP1 ATF2 ATP2A3 B3GALT6 BIN2 BMP2K BPTF BST1 C1orf116 C7 C8A CA2 CACTIN CALD1 CAPN1 CAST CAT CAVIN3 CBL CCDC124 CCDC97 CCPG1 CDC40 CDKN2C CFD CNOT11 COCH CWF19L2 CYP2U1 CYP3A5 CYP4F11 CYTH1 DCAF11 DCLK2 DDO DDX49 DES DHCR24 DIAPH2 DIO1 DNAAF2 DOCK2 DPAGT1 DPYSL3 DUS2 DUS3L EARS2 EIF4E3 EMP2 ENGASE EPHX1 EXOC8 F9 FAM107B FAM20B FAR2 FAT3 FMNL1 FN3KRP FPGS GLT8D1 GM2A GSTA3 GSTA4 HK1 HSPA13 HSPA1A IGLL1 ILRUN IPO4 ITGB2 ITSN1 IWS1 JAGN1 KANK3 KANK4 KIN KMO LMCD1 LMNB1 LMOD1 LPCAT1 LRRFIP2 LSM7 LYG2 LYSMD3 MAN1A1 MAP1LC3A MAPT MARCKS MARCO ME1 MED18 MED23 MLXIPL MPHOSPH6 MSN MTMR10 NADSYN1 NCALD NDUFB1 NDUFB11 NDUFB4 NDUFC2 NDUFV1 NECTIN3 NFASC NIBAN2 NIP7 NOM1 NR2C1 NT5C1B PAFAH2 PDLIM4 PDLIM5 PDLIM7 PDRG1 PEDS1 PFKP PGM5 PIGBOS1 PLEKHO2 PNPLA7 POLDIP3 POLG2 POLN POSTN PPAT PROS1 PRPF18 PTPN2 PXN PXYLP1 RAB12 RASA4B RBMX2 RCN2 REEP3 RETREG3 RFTN1 RNF25 RPAP2 RPL26L1 RPL32 RPL39 RTN4 S100A12 SAMHD1 SCAMP4 SEMA4B SERPINB10 SFXN3 SGMS1 SIGMAR1 SLC30A6 SLC38A4 SLC4A1 SMIM14 SMNDC1 SMPDL3B SNW1 SRP9 STK10 TAF9 TAGLN TAGLN2 TAOK3 TBC1D22A TES TGM3 TIMM17B TMEM167A TMEM177 TMEM82 TNFAIP2 TPM1 TSN TSPO2 UGT1A1 USE1 UTP14A VCAM1 VIM WASF2 WWC2 WWP2 YIPF5 ZGPAT
